Paper: PMC9262386
Gene lists read by software from the paper's tables and supplementary files (Rummagene). Names were converted to human gene symbols, whatever the organism studied; row order is not kept.

Column: elife-74443-supp1.docx-0-Gene
Caption: gene sets based on the literature (Boada-Romero et al., 2020; Penberthy and Ravichandran, 2016; **Supplementary file 1**)  Custom gene sets incorporating associated to efferocytic pathway and related to human diseases (related to Figure 5C)
Genes (9): ADGRB1 GAS6 LRP1 MERTK RAC1 RAC2 RHOBTB2 RHOH TREX1

Column: elife-74443-supp1.docx-0-Gene_1
Genes (9): CD36 DOCK1 ITGAV ITGB3 RAB14 RHOBTB1 RHOG SCARB1 TYROBP

Column: elife-74443-supp1.docx-0-Gene_2
Genes (9): AXL DNASE2 DNM1L ELMO1 MARCO MFGE8 SLC12A4 SLC2A1 TYRO3

Column: elife-74443-supp1.docx-0-Gene_3
Genes (8): ABCA1 ATG5 C1QA MEGF10 MSR1 PIK3C3 RUBCN TIMD4

Column: elife-74443-supp1.docx-0-Gene_4
Genes (7): AGER ATG16L1 ATG7 GULP1 SCARF1 STAB1 STAB2
